Paper: PMC8572856
Source: Rummagene, which extracts columns of genes from supplementary tables. Genes are given as human symbols even where the study used another organism, and not in the table's order.

Column: main.nxml--CD
Caption: CD18, and CD33, and high levels of CD123, confirming that these cells are basophils (**Table 3**)  Expression of surface molecules on CD203c+/CD14– basophils in basophilic leukemia patients (#1, #2, #3, #4) and in normal peripheral bloodCD2CD9CD11bCD18CD25CD26CD30CD33CD63CD116CD117CD123CD274CD279CD327CD371n.c.
Genes (14): TNFRSF8, CD2, CD33, SIGLEC6, CD63, CD9, CSF2RA, CD274, KIT, ITGB2, CLEC12A, DPP4, PDCD1, IL3RA

Column: mmc1.docx-1-CD
Genes (19): KIT, DPP4, CD164, ANPEP, ITGB2, CD9, CD2, PDCD1, SIGLEC6, IL3RA, CD14, CD274, CSF2RA, CD63, CLEC12A, PTPRC, TNFRSF8, CD33, ENPP3

Column: mmc1.docx-2-Mutated_Gene
Genes (13): RUNX1, KRAS, CEBPA, IDH1, TP53, PTPN11, NPM1, MPL, CSF3R, CBL, TET2, ASXL1, SRSF2
